Paper: PMC8006316 (part 2 of 4)
Gene lists read by software from the paper's tables and supplementary files (Rummagene). Names were converted to human gene symbols, whatever the organism studied; row order is not kept.

Column: Table_2.xlsx-mock_x_orov_UP-HGNC_ID
Caption: dysregulated by CHIKV and MAYV compared with OROV and ZIKV ( Figure 2B and **Table S2**)  All DEGs found in transcriptome for each virus  Click here for additional data file
Genes (1809): AAMDC, ABCA1, ABCB6, ABCD4, ABCF3, ABHD4, ABI3BP, ABT1, ABTB1, ACAA1, ACAD8, ACADS, ACD, ACOX2, ACP1, ACP6, ACTA2, ACTC1, ACTL10, ADA, ADAMTS1, ADAMTS15, ADM, ADM2, ADPRS, AFMID, AGGF1, AGK, AIFM1, AIMP2, AIP, AIRIM, AJUBA, AK4, AK6, AKNA, AKR1A1, AKR1B1, AKR1C3, ALDH1L2, ALDH7A1, ALDOC, ALG1, ALKBH2, ALKBH3, ALKBH7, AMIGO2, AMOTL2, AMZ2, ANAPC11, ANAPC16, ANG, ANGPTL3, ANKMY2, ANKRD1, ANKRD13A, ANKRD30B, ANKRD37, ANKZF1, ANLN, ANXA1, ANXA2, ANXA8L1, AP2M1, AP4B1, APIP, APOO, APRT, ARF4, ARG2, ARHGAP28, ARHGEF18, ARHGEF2, ARHGEF37, ARHGEF39, ARID3A, ARID4A, ARID5B, ARL2, ARL3, ARL4D, ARMCX5, ARMCX6, ARPC3, ARRDC4, ASB13, ASB8, ASF1B, ASH2L, ASL, ASNS, ASNSD1, ASTE1, ATAD2, ATF4, ATF7IP, ATG101, ATG4A, ATG4D, ATOSB, ATP5F1A, ATP5F1B, ATP5F1C, ATP5F1E, ATP5MC1, ATP5MF, ATP5MJ, ATP5MK, ATP5PB, ATP5PD, ATP5PF, ATP6V1D, ATP6V1E1, ATP6V1F, ATP6V1G1, ATPAF2, ATRAID, ATXN7L3, AUNIP, AURKAIP1, AXIN2, B3GALT2, B9D1, BAMBI, BANF1, BBIP1, BBS12, BEND5, BEX3, BEX4, BLID, BLOC1S1, BLVRB, BMF, BNC1, BNIP3, BOD1, BOLA1, BORCS8, BPNT1, BRCA1, BRMS1, BTF3L4, BTG1, BUB1, BUB1B, BUD13, BUD23, C14orf119, C17orf100, C18orf21, C19orf53, C1orf174, C5orf46, C8orf48, C8orf88, C9orf40, CACYBP, CALHM2, CALM2, CAMK1, CAP1, CARD19, CAT, CBLB, CBR1, CBS, CBX8, CBY1, CCDC120, CCDC142, CCDC167, CCDC174, CCDC190, CCDC22, CCDC28A, CCDC43, CCDC51, CCDC59, CCDC71, CCDC8, CCDC81, CCL28, CCN1, CCN2, CCNA2, CCNB2, CCNDBP1, CCNE1, CCNE2, CCNF, CCNG2, CCNH, CCNK, CCNQ, CCT3, CCT5, CCT7, CD55, CD63, CDC20, CDC23, CDC25A, CDC40, CDC42EP3, CDC45, CDC5L, CDC6, CDC7, CDCA5, CDH2, CDH6, CDIN1, CDK1, CDK4, CDK5RAP1, CDK8, CDKN1B, CDKN2AIP, CDKN2C, CDPF1, CEBPB, CEBPG, CEBPZOS, CENPA, CENPE, CENPF, CENPL, CENPM, CENPN, CENPQ, CENPU, CENPW, CENPX, CEP19, CEP290, CEP41, CEP55, CEP78, CEP85, CETN2, CETN3, CFAP20, CFAP20DC, CFAP298, CFAP36, CFDP1, CFL1, CGREF1, CHAC1, CHCHD1, CHCHD2, CHCHD4, CHCHD6, CHEK1, CHKB, CHRNA6, CHRNB3, CHTOP, CIAO2B, CIAO3, CIAPIN1, CIB1, CITED2, CKAP2L, CKS1B, CLK2, CLK4, CLP1, CLPP, CLPX, CLSPN, CLTCL1, CLU, CMAS, CMC2, CMKLR2, CNNM2, CNOT10, CNOT2, CNOT8, CNPY4, COA3, COA5, COA6, COA8, COG2, COG4, COIL, COL11A1, COMMD1, COMMD6, COMP, COPE, COPRS, COPS9, COPZ1, COPZ2, COQ5, CORO2B, COX14, COX17, COX5B, COX6A1, COX6C, COX7A1, COX7A2, COX7B, COX8A, COXFA4, COXFA4L2, CPAP, CPZ, CRABP2, CRBN, CREB3, CREB3L4, CRIPT, CRLF1, CROT, CSE1L, CSNK2A1, CSRP2, CSTF1, CSTF2, CTH, CTHRC1, CWC22, CXCR6, CXXC1, CYBA, CYC1, CYP2R1, CZIB, DAAM1, DAB2, DACT1, DAD1, DALRD3, DARS1, DBF4, DBI, DBP, DBR1, DCLRE1A, DCLRE1B, DCN, DCPS, DCTN2, DCTN3, DCTN6, DCTPP1, DCXR, DDB2, DDIT3, DDIT4, DDT, DDX1, DDX20, DDX39A, DDX41, DDX55, DEDD2, DEPP1, DFFB, DGCR6, DGUOK, DHRS1, DHX40, DHX9, DLAT, DMAC1, DMAC2, DMAP1, DNAJB11, DNAJB2, DNAJB5, DNAJC24, DNAJC28, DNAL4, DNALI1, DNASE2, DNPH1, DNTTIP1, DOLPP1, DORIP1, DPCD, DPH7, DPM3, DPYSL4, DRD1, DRG2, DSCC1, DSG2, DSP, DTD1, DTL, DTYMK, DUSP1, DUSP10, DUSP12, DYNC1I1, DYNC2I2, DYNC2LI1, DYNLL1, DYNLRB1, DYNLT1, DYRK1B, DYRK3, DYRK4, E2F1, E2F2, E2F5, E2F7, EAPP, EBLN2, EBNA1BP2, ECHDC1, ECI1, ECI2, EDDM13, EDF1, EDN1, EEF1E1, EFCAB11, EFCAB7, EFL1, EFNA3, EFNA4, EFNB1, EGLN2, EHD2, EID3, EIF1, EIF1AD, EIF2B3, EIF2B5, EIF2S2, EIF4A1, EIF4A3, EIF4E2, EIF4EBP1, EIPR1, ELP3, ELP4, ELP6, EME1, ENKD1, ENO1, ENO2, ENOSF1, ENOX2, EOLA1, EPC1, EPOP, EPRS1, ERBB3, ERCC6L, ERF, ERICH2, ERLEC1, ERVFRD-1, ERVK3-1, ESCO2, ESD, ETAA1, ETFB, ETFRF1, ETHE1, EVA1A, EXO1, EXOSC1, EXOSC10, EXOSC3, EXOSC8, EXOSC9, FAAP24, FABP5, FADD, FADS3, FAHD1, FAHD2A, FAHD2B, FAIM, FAM111B, FAM161B, FAM162A, FAM216A, FAM229B, FAM234B, FAM32A, FANCC, FANCD2, FANCE, FANCI, FASTKD3, FAXDC2, FBXO32, FBXO34, FBXO4, FBXO48, FBXO5, FCRLA, FEN1, FERMT1, FH, FHL2, FIGN, FIGNL1, FIS1, FKBP3, FKBP4, FKBPL, FNTA, FOS, FOXC1, FOXD1, FOXD2, FOXJ2, FRAT1, FRAT2, FRG1, FSAF1, FSTL3, FTH1, FUOM, FUT4, FZD2, FZD8, GABARAP, GABARAPL1, GABBR2, GADD45B, GADD45GIP1, GARS1, GAS1, GBE1, GCAT, GCLC, GDF6, GDI2, GEMIN2, GEMIN6, GEMIN7, GEMIN8, GEN1, GET3, GFUS, GGACT, GGCT, GID4, GINS1, GINS2, GINS3, GINS4, GLA, GLI1, GLO1, GLOD4, GLRX2, GLRX3, GLT8D1, GMNN, GMPPA, GMPPB, GNL2, GNL3, GOLGA2, GOLPH3L, GORAB, GPANK1, GPAT2, GPATCH11, GPATCH3, GPN3, GPR108, GPR146, GPT2, GPX4, GPX8, GRIA3, GSPT2, GSTA4, GSTM3, GSTO1, GSTP1, GSTZ1, GTF2A2, GTF2H1, GTF2H5, GTF3C6, GTPBP2, GTPBP8, GUCY1B1, H1-10, H1-2, H1-3, H1-4, H1-5, H2AC11, H2AC12, H2AC13, H2AC14, H2AC16, H2AC20, H2AC21, H2AC4, H2AC6, H2AC8, H2AX, H2AZ1, H2BC10, H2BC11, H2BC12, H2BC13, H2BC14, H2BC15, H2BC17, H2BC18, H2BC21, H2BC3, H2BC4, H2BC5, H2BC6, H2BC7, H2BC8, H2BC9, H3C1, H3C10, H3C11, H3C12, H3C13, H3C2, H3C3, H3C6, H3C7, H3C8, H4C1, H4C13, H4C16, H4C2, H4C3, H4C4, H4C5, H4C6, H4C8, H4C9, HACL1, HADH, HARS2, HASPIN, HAT1, HAUS1, HAUS2, HAUS3, HAUS4, HAUS8, HAX1, HDDC2, HDHD3, HDHD5, HELLS, HERPUD1, HES1, HEY2, HHIP, HIKESHI, HILPDA, HINFP, HINT2, HIRIP3, HJURP, HLA-A, HLA-C, HLTF, HLX, HM13, HMBS, HMGB2, HNRNPAB, HNRNPD, HNRNPDL, HNRNPH3, HNRNPK, HPF1, HRCT1, HSD17B10, HSF2, HSP90AA1, HSP90B1, HSPA14, HSPA5, HSPA9, HSPE1, HYOU1, ID1, ID2, ID3, ID4, IDH2, IDH3A, IDH3G, IER3, IER5L, IFI27L2, IFRD1, IFT172, IFT20, IFT22, IFT25, IFT27, IFT43, IFT57, IGFBP1, IGFBP3, IGSF6, IL20RB, IL21R, IMMP1L, IMP3, ING2, ING4, INKA1, INKA2, INSIG2, INTS13, INTS7, IQCB1, IRX3, ISCU, ISOC2, ISY1, ITGA4, ITGB1BP1, ITGB3BP, IVNS1ABP, JADE1, JAGN1, JMJD4, JMJD7-PLA2G4B, JOSD2, JPT1, JUN, KAT5, KBTBD3, KCNE4, KCNJ13, KCNJ8, KCTD1, KCTD16, KCTD21, KCTD6, KDELR3, KDM3A, KDM4A, KEAP1, KIAA1191, KIAA1586, KIF11, KIF18B, KIF22, KIF23, KIF24, KIF2C, KIFBP, KIFC1, KIT, KIZ, KLC4, KLF2, KLF5, KLF6, KLHDC2, KLHDC3, KLHL33, KMT5C, KNL1, KNSTRN, KRABD4, KRT10, KRT18, KRT7, KTI12, LAMTOR1, LAMTOR2, LAMTOR4, LANCL2, LARP6, LARP7, LCA5, LCMT2, LDHA, LENG1, LEO1, LHCGR, LIG1, LIN7B, LIPE, LIPH, LMAN2, LMBR1L, LMCD1, LMNB1, LMOD1, LONP1, LRATD2, LRR1, LRRC1, LRRC23, LRRC27, LSM1, LSM2, LSM3, LSM5, LSM6, LSM7, LUC7L, LURAP1L, LY96, LYSMD4, MAB21L1, MACIR, MACROH2A1, MAD2L1, MAF1, MAGED1, MAGED2, MAGOH, MAGOHB, MALSU1, MAMDC2, MANBAL, MANF, MAP3K1, MAP3K7CL, MAPK7, MARS1, MATR3, MBD4, MBTD1, MCAT, MCEE, MCM2, MCM3, MCM4, MCM5, MCM6, MCM7, MCM8, MCMBP, MCOLN1, MCRS1, MCTS1, MDFI, MED10, MED11, MED8, MED9, MELK, MEPCE, MFAP3L, MFAP5, MFGE8, MGME1, MGMT, MGST3, MICOS13, MIDN, MIEF2, MIS18BP1, MKI67, MKNK2, MKS1, MMP12, MMP3, MMS22L, MMUT, MOB2, MOCS1, MOCS2, MOGS, MORF4L1, MORF4L2, MORN2, MORN4, MPC2, MPHOSPH10, MPHOSPH6, MPI, MPP2, MPV17L2, MRGBP, MRPL1, MRPL11, MRPL12, MRPL13, MRPL17, MRPL18, MRPL2, MRPL20, MRPL21, MRPL23, MRPL24, MRPL27, MRPL28, MRPL3, MRPL30, MRPL34, MRPL35, MRPL39, MRPL40, MRPL41, MRPL43, MRPL44, MRPL46, MRPL47, MRPL48, MRPL51, MRPL52, MRPL54, MRPL55, MRPL57, MRPL58, MRPL9, MRPS11, MRPS15, MRPS18A, MRPS18C, MRPS21, MRPS22, MRPS34, MRPS7, MRS2, MSC, MSH2, MSH6, MSL2, MSRB1, MTARC2, MTHFD1, MTHFD2, MTIF3, MTLN, MTX1, MXD3, MYDGF, MYL12A, MYL6, NAALADL1, NAB2, NAE1, NAGK, NAIF1, NANS, NARS1, NASP, NAT1, NCAPD2, NCAPD3, NCAPG, NCAPH, NCAPH2, NDC80, NDE1, NDN, NDRG1, NDUFA1, NDUFA11, NDUFA12, NDUFA13, NDUFA2, NDUFA3, NDUFA6, NDUFA8, NDUFAF2, NDUFAF5, NDUFAF8, NDUFB1, NDUFB10, NDUFB11, NDUFB2, NDUFB3, NDUFB4, NDUFB6, NDUFB7, NDUFB8, NDUFC1, NDUFC2, NDUFS2, NDUFS4, NDUFS5, NDUFS6, NDUFS7, NDUFS8, NEDD8, NEK2, NEXN, NFIL3, NFKBIL1, NFU1, NGF, NHP2, NIBAN1, NIFK, NKAPD1, NLRP10, NLRP2, NME1, NME6, NMNAT2, NMRAL1, NNMT, NOAZFP, NOB1, NOL7, NOL8, NOP10, NPM3, NPRL2, NR1D1, NR2C1, NR2C2AP, NR2F2, NRCAM, NRDE2, NREP, NSL1, NSMCE1, NSMCE2, NSMCE4A, NT5C, NT5C3B, NTAQ1, NTF3, NTMT1, NUAK1, NUBP1, NUDT1, NUDT2, NUDT22, NUDT5, NUF2, NUP35, NUP37, NUP43, NUP85, NUP88, NUPR1, NUSAP1, NXT1, OARD1, OCIAD2, ODC1, OGFOD1, OLR1, OMG, ORC3, ORC6, ORMDL2, OSBPL6, OSBPL9, OSCP1, OSGEP, OSR1, OTUB1, OXSM, OXTR, P4HA1, P4HA2, PADI1, PAFAH2, PAICS, PANK4, PAPOLG, PAQR4, PARK7, PARL, PARP16, PARP2, PATZ1, PAXX, PBK, PCDH18, PCGF1, PCK2, PCNA, PCOLCE2, PDCD10, PDCL3, PDE6D, PDHB, PDIA3, PDIA4, PDIK1L, PDK1, PDK4, PDLIM2, PDLIM4, PDZD11, PELO, PET100, PEX11A, PFDN4, PFKM, PGF, PGK1, PGM1, PGM5, PGRMC2, PHB1, PHETA2, PHF13, PHF23, PHGDH, PHLDA3, PHPT1, PI16, PIF1, PIH1D1, PIH1D2, PIK3C3, PIM1, PIN1, PIN4, PIP4P1, PIR, PKMYT1, PLAC9, PLEKHA2, PLEKHF1, PLEKHG1, PLEKHJ1, PLEKHO1, PLIN2, PLK2, PLK4, PLOD2, PLPP7, PLRG1, PLXDC2, PMS2, PMVK, PNPLA4, POC1A, POC5, POGLUT2, POLA2, POLB, POLD1, POLD3, POLE3, POLE4, POLL, POLR1H, POLR2G, POLR2H, POLR2I, POLR3B, POLR3F, POMP, POP4, POP7, POSTN, POT1, PPCDC, PPCS, PPFIA4, PPFIBP2, PPIA, PPIB, PPIE, PPIH, PPIL1, PPME1, PPP1R3B, PPP1R3C, PPP1R3D, PPP1R7, PPP4C, PPP5C, PQBP1, PRADC1, PRAG1, PRC1, PRDX1, PRDX4, PRDX5, PREB, PRELID1, PRICKLE1, PRKAB1, PRKAG1, PRMT5, PRPF19, PRPF31, PRPF38B, PRPH2, PRPSAP2, PRR16, PRSS3, PSAT1, PSENEN, PSG4, PSMB1, PSMB3, PSMB4, PSMB5, PSMB6, PSMC1, PSMC2, PSMC3, PSMC4, PSMC5, PSMD10, PSMD13, PSMD14, PSMD4, PSMD7, PSMD8, PSMD9, PSMG1, PSPH, PSRC1, PSTK, PTDSS1, PTER, PTGR1, PTS, PTTG1, PUS3, PXDC1, PYCR2, PYROXD1, QNG1, QRSL1, RAB1A, RAB20, RAB32, RAB33A, RAB39B, RAB5IF, RABEPK, RABIF, RACGAP1, RAD17, RAD51, RAD51AP1, RAD51C, RAD54L, RAE1, RAMAC, RANBP1, RANGRF, RARS2, RASGEF1B, RASSF9, RBAK, RBBP9, RBIS, RBM41, RBM5, RBP1, RBX1, RCN3, RCOR2, RECQL, RELL1, RESF1, REXO2, RFC1, RFC2, RFC3, RFC4, RFXANK, RGS3, RHNO1, RHOB, RHOJ, RIBC2, RIDA, RIOK1, RIOK2, RMI1, RMND1, RNASEH2A, RNASEH2C, RND3, RNF10, RNF113A, RNF122, RNF14, RNF144B, RNF150, RNF167, RNF181, RNF20, RNF41, RNF5, RNF8, ROMO1, ROR1, RP9, RPA1, RPA2, RPA3, RPAIN, RPL17, RPL36A, RPL36AL, RPL39L, RPL41, RPP30, RPS6KB2, RPUSD2, RPUSD3, RRAGD, RRAS, RRM1, RRM2, RRP9, RSL24D1, RTCB, RTF2, RTKN, RTL1, RTN4IP1, RUNDC3B, RUVBL1, RUVBL2, RWDD2B, S100A10, S100A16, S100A3, S100A4, S100A6, SAC3D1, SACK1D, SAE1, SAP18, SARS1, SAXO6, SCHIP1, SCML2, SCNM1, SCRG1, SCRN2, SDHAF1, SDHAF4, SDHB, SEC61B, SEC61G, SELENOH, SELENOM, SELENOW, SEM1, SEMA4C, SERF2, SERPINA9, SERPINE1, SERPINE2, SERTAD3, SESN2, SETMAR, SF3B5, SF3B6, SFR1, SFRP4, SFXN4, SGF29, SGK1, SGO1, SH2D4A, SHMT1, SHMT2, SIAH2, SIRT1, SIX1, SIX2, SKA1, SKIC3, SKIC8, SKP2, SLC16A3, SLC1A4, SLC1A5, SLC22A15, SLC25A14, SLC25A20, SLC25A38, SLC27A3, SLC29A1, SLC2A1, SLC35F2, SLC37A4, SLC38A2, SLC38A5, SLC3A2, SLC4A1AP, SLC66A1, SLIRP, SLX9, SMAP2, SMC2, SMC3, SMC4, SMCO4, SMDT1, SMG7, SMG9, SMIM20, SMIM29, SMIM30, SMIM7, SMPDL3A, SMYD4, SNAI2, SNAPC2, SNAPIN, SNRNP25, SNRPB, SNRPB2, SNRPC, SNRPE, SNRPF, SNRPN, SNU13, SNW1, SNX24, SORBS2, SPACA9, SPARC, SPATA7, SPC24, SPC25, SPDL1, SPOP, SPSB2, SRD5A3, SRGN, SRI, SRPRB, SRRD, SRSF3, SRSF9, SSB, SSBP1, SSNA1, STAT1, STC2, STK16, STN1, STOML2, STX18, STX8, STYXL1, SUGP1, SUMO1, SUV39H1, SWI5, SYNE1, TAB1, TACC3, TACO1, TADA1, TADA2A, TAF1A, TAF5, TAF6L, TAF9, TAGLN, TALDO1, TARBP2, TARS1, TAS2R14, TBC1D15, TBC1D7, TBL2, TBX18, TCAF1, TCEAL9, TCEANC2, TCF19, TECR, TEDC1, TEDC2, TEF, TENM2, TENT5B, TERF1, TERF2IP, TEX30, TFAP2C, TFIP11, TFPT, TGDS, TGFB2, TGFBI, TGIF1, THAP1, THAP11, THAP3, THAP7, THEM4, THNSL1, THOC1, THOC3, THOC7, THUMPD2, THYN1, TIMM13, TIMM17B, TIMM21, TIMM44, TIMM8B, TIMP1, TMED1, TMED3, TMED9, TMEM101, TMEM102, TMEM121, TMEM128, TMEM134, TMEM141, TMEM14B, TMEM14C, TMEM167B, TMEM18, TMEM186, TMEM205, TMEM218, TMEM230, TMEM242, TMEM256, TMEM258, TMEM45A, TMEM86A, TMSB10, TMSB4X, TMX2, TNC, TNFRSF19, TNFRSF1A, TOM1L1, TOMM22, TOMM40L, TOMM5, TOP2A, TOPBP1, TPI1, TPM1, TPMT, TPRKB, TPX2, TRA2B, TRAIP, TRAPPC2L, TRAPPC3, TRAPPC4, TRAPPC6A, TRIAP1, TRIB3, TRIM11, TRIM27, TRIM46, TRIM65, TRIM68, TRIP13, TRIT1, TRMO, TRMU, TRNAU1AP, TRPA1, TSC22D3, TSEN15, TSLIG1, TSPAN2, TST, TTC8, TTC9C, TTF1, TTK, TUBA1A, TUBB2A, TUBB4B, TUBB6, TUBD1, TUBE1, TUBG1, TUBG2, TUBGCP4, TULP3, TUSC2, TWF2, TXN, TXNDC12, TXNDC17, TXNDC9, TXNIP, TXNL4A, TYMS, TYW2, UBC, UBE2A, UBE2C, UBE2M, UBE2S, UBE2T, UBL5, UBR7, UCHL3, UFC1, UGP2, ULBP1, ULBP2, UNC119, UNC119B, UNG, UQCC2, UQCC5, UQCR10, UQCR11, UQCRB, UQCRC1, UQCRH, UQCRQ, UROD, UROS, USB1, USP1, USP21, USP27X, USP28, USP30, UTP11, UTP18, VCAN, VDAC1, VDAC3, VIPAS39, VKORC1, VLDLR, VMP1, VPS28, VPS33B, VPS45, VPS72, WASHC3, WDCP, WDHD1, WDR18, WDR48, WDR53, WDR54, WDR76, WEE1, XKR8, XRCC2, XRCC3, XRCC6, XTBD1, YEATS4, YIF1A, YIPF1, YIPF2, YJU2B, YPEL2, ZBTB18, ZBTB24, ZBTB3, ZBTB48, ZC2HC1A, ZC4H2, ZCCHC17, ZCCHC9, ZCRB1, ZCWPW1, ZDHHC13, ZFP1, ZFP14, ZFP30, ZFP62, ZFP64, ZFP69, ZFP69B, ZFP82, ZFP90, ZFP92, ZFYVE1, ZFYVE19, ZIC1, ZIC2, ZIK1, ZKSCAN2, ZMAT5, ZNF133, ZNF135, ZNF155, ZNF16, ZNF174, ZNF180, ZNF181, ZNF182, ZNF184, ZNF2, ZNF202, ZNF205, ZNF212, ZNF217, ZNF221, ZNF222, ZNF226, ZNF227, ZNF230, ZNF232, ZNF235, ZNF248, ZNF256, ZNF266, ZNF274, ZNF280B, ZNF284, ZNF287, ZNF30, ZNF302, ZNF319, ZNF329, ZNF334, ZNF337, ZNF34, ZNF367, ZNF391, ZNF395, ZNF416, ZNF417, ZNF419, ZNF420, ZNF428, ZNF430, ZNF436, ZNF439, ZNF449, ZNF45, ZNF470, ZNF473, ZNF48, ZNF480, ZNF488, ZNF501, ZNF510, ZNF519, ZNF527, ZNF530, ZNF548, ZNF551, ZNF554, ZNF555, ZNF561, ZNF568, ZNF569, ZNF570, ZNF571, ZNF574, ZNF581, ZNF582, ZNF584, ZNF585B, ZNF595, ZNF606, ZNF607, ZNF615, ZNF619, ZNF624, ZNF658, ZNF667, ZNF674, ZNF681, ZNF684, ZNF688, ZNF689, ZNF69, ZNF691, ZNF699, ZNF7, ZNF71, ZNF737, ZNF74, ZNF740, ZNF749, ZNF76, ZNF771, ZNF772, ZNF775, ZNF776, ZNF786, ZNF790, ZNF792, ZNF829, ZNF84, ZNF85, ZNF879, ZNF93, ZNHIT1, ZNHIT3, ZNRD2, ZSCAN16, ZSCAN20, ZSCAN26, ZWINT

Column: Table_2.xlsx-mock_x_orov_DOWN-NSG_ID
Caption: dysregulated by CHIKV and MAYV compared with OROV and ZIKV ( Figure 2B and **Table S2**)  All DEGs found in transcriptome for each virus  Click here for additional data file
Genes (1872): A2M, ABAT, ABCA10, ABCA12, ABCA4, ABCA7, ABCA9, ABCB1, ABCB4, ABCC2, ABCC3, ABCC6, ABCG2, ABHD13, ABR, ABRA, ABTB2, ACAP3, ACER2, ACHE, ACKR3, ACKR4, ACOT12, ACOT13, ACSM6, ACTN2, ACVR1C, ACVRL1, ADAM11, ADAM28, ADAM32, ADAM33, ADAM8, ADAMTS13, ADAMTS14, ADAMTS18, ADAMTS3, ADAMTS4, ADAMTS7, ADAMTS9, ADAMTSL4, ADAT2, ADCY10, ADCY2, ADCY3, ADCY5, ADGRB2, ADGRF3, ADGRF4, ADGRG6, ADGRL1, ADGRV1, ADH1B, ADHFE1, ADORA2A, ADRA2C, ADSS1, AFF2, AFP, AGAP5, AGAP9, AGBL2, AGBL3, AGO2, AGRN, AHRR, AIFM2, AK1, AKAP12, AKAP17A, AKAP19, AKNAD1, AKR1B15, AKR7L, ALB, ALDH8A1, ALDOB, ALG5, ALOX12, ALPK3, ALPL, ALS2CL, AMMECR1, AMY2B, ANGPTL1, ANGPTL2, ANGPTL4, ANKAR, ANKDD1A, ANKDD1B, ANKHD1-EIF4EBP3, ANKRD10, ANKRD13B, ANKRD18B, ANKRD40CL, ANKRD65, ANKRD9, ANKS1B, ANO8, ANPEP, ANXA10, ANXA2R, AOC2, AOC3, AP1G2, APLF, APOB, APOBEC3G, APOL1, APOL4, APOLD1, AQP1, ARAP2, ARFGAP1, ARFGEF3, ARHGAP23, ARHGAP27, ARHGAP4, ARHGAP44, ARHGAP45, ARHGEF16, ARHGEF40, ARL5B, ARMCX4, ARPP21, ARR3, ARTN, ASGR1, ASIC3, ASIC4, ASPDH, ATP10A, ATP13A3, ATP1A2, ATP1A4, ATP2A1, ATP2A3, ATP2B2, ATP2B3, ATP2C2, ATP6V0A4, ATP8B4, ATR, ATRNL1, AVIL, AXDND1, B3GALNT1, B3GALT1, B4GALNT3, B4GALNT4, B4GALT5, B4GALT6, BACH2, BAHCC1, BAIAP2L2, BATF2, BATF3, BCAM, BCL2L11, BCL2L2-PABPN1, BCO2, BDKRB2, BEAN1, BEST3, BEST4, BICD1, BIRC2, BIRC3, BMAL2, BMP2, BMP5, BMP6, BMP8A, BMPR1B, BRICD5, BTAF1, BTBD16, BTBD19, BTLA, BTN1A1, C11orf16, C11orf71, C11orf87, C11orf91, C11orf96, C13orf42, C13orf46, C17orf67, C1orf115, C1orf35, C20orf204, C21orf91, C2CD2, C2orf92, C3, C3orf52, C4orf54, C5AR1, C5AR2, C5orf15, C6orf58, C7, C9, CA14, CACNA1A, CACNA1E, CACNA1H, CACNA2D4, CALB1, CALML6, CAMK2A, CAMK2B, CAMK2N1, CAMK4, CAMTA2, CAPN11, CAPN13, CAPN14, CAPN15, CAPN3, CAPN8, CAPN9, CAPS, CAPS2, CARD10, CARD14, CASKIN1, CASP1, CASP10, CASP8, CASR, CASS4, CATSPERB, CATSPERE, CATSPERG, CATSPERT, CAVIN4, CBARP, CBFB, CBLN3, CBX6, CCDC13, CCDC146, CCDC148, CCDC150, CCDC17, CCDC170, CCDC194, CCDC200, CCDC38, CCDC40, CCDC57, CCDC62, CCDC73, CCDC78, CCDC88C, CCL2, CCL5, CCND1, CCNI, CCNL2, CCSER1, CD14, CD200, CD248, CD274, CD28, CD36, CD38, CD7, CD79B, CD93, CDADC1, CDC14A, CDH20, CDH23, CDH24, CDHR3, CDHR4, CDK18, CDK5R1, CDKL2, CDKL4, CDKN1C, CDT1, CEACAM19, CEL, CELSR1, CELSR2, CELSR3, CEND1, CEP170B, CEP295NL, CES4A, CFAP299, CFAP43, CFAP45, CFAP53, CFAP54, CFAP57, CFAP58, CFAP70, CFAP91, CFB, CFHR1, CFHR3, CFHR5, CFLAR, CFP, CGNL1, CH25H, CHD5, CHEK2, CHERP, CHMP1B, CHMP4A, CHPF2, CHRM5, CHRNA10, CHRNB2, CHST11, CHST2, CHSY1, CIC, CIITA, CILP, CIMAP1B, CKM, CLCA1, CLCA2, CLCA4, CLCF1, CLDN18, CLDN23, CLEC18B, CLIC6, CLIP2, CLK1, CLSTN3, CMIP, CMPK2, CMYA5, CNBD2, CNTF, CNTN2, CNTN3, COL11A2, COL13A1, COL16A1, COL17A1, COL18A1, COL20A1, COL21A1, COL24A1, COL25A1, COL27A1, COL4A2, COL5A3, COL6A6, COL7A1, COL8A2, COL9A2, COLEC11, CORO6, CP, CPB2, CPEB3, CPEB4, CPLX4, CPM, CPNE2, CPNE5, CPNE7, CPXM1, CRB1, CRB2, CREB5, CREG2, CRISPLD2, CRTAM, CRY2, CRYBB2, CRYGS, CSAD, CSDC2, CSF1, CSGALNACT2, CSKMT, CSPG5, CSRNP1, CSTF3, CTSS, CUBN, CXADR, CXCL1, CXCL10, CXCL11, CXCL2, CXCL3, CXCL8, CXCL9, CYB5D2, CYP17A1, CYP1A1, CYP26A1, CYP27B1, CYP2E1, CYP7A1, CYSLTR2, CYTH1, CYTH2, D2HGDH, DACT3, DAPK2, DAPP1, DBNDD1, DCAF4L1, DCC, DCHS1, DCLK1, DCLK3, DCP1A, DCST2, DDX39B, DDX60, DDX60L, DENND1B, DENND2A, DGKG, DGKH, DGKQ, DHODH, DHRS12, DHX35, DHX58, DICER1, DIPK2B, DISC1, DKK2, DLEC1, DLG2, DMC1, DMTF1, DMWD, DNAAF1, DNAH1, DNAH12, DNAH14, DNAH17, DNAH5, DNAH7, DNAH8, DNAI3, DNAI4, DNHD1, DNM3, DOCK4, DOCK6, DOT1L, DPP4, DPY19L2, DRC1, DTNB, DTX1, DTX2, DTX3L, DTX4, DUOX1, DUOX2, DUSP4, DUSP5, DYNLT4, DZIP1L, EBF4, ECT2L, EFCAB8, EFHD2, EGFLAM, EGR2, EGR3, EHBP1L1, ELAPOR1, ELF3, ELK3, ELK4, ELMO3, ELOVL3, ELOVL7, EMCN, EME2, EMID1, EML6, ENO3, ENTPD7, ENTREP1, ENTREP2, EPB41L1, EPHA4, EPHB6, EPPK1, EPSTI1, ERAP2, ERBB4, EREG, ESRP2, ESRRB, ETNK1, ETS2, ETV3, ETV7, EXD3, EXTL3, F11R, F13B, F3, F5, FAM124A, FAM131B, FAM171B, FAM180A, FAM184B, FAM20C, FAM216B, FAM222A, FAM47E, FAM53A, FAM53B, FAM81B, FANK1, FAP, FASN, FAT2, FBN2, FBRSL1, FBXL13, FBXL16, FBXL17, FBXO39, FCGBP, FCN3, FER1L5, FER1L6, FGD5, FGF12, FGF2, FGF5, FGFR1, FGGY, FGL2, FGR, FHIP1A, FHL3, FHOD1, FKRP, FLACC1, FLCN, FLG, FLT4, FLVCR1, FMNL1, FMO3, FNDC10, FNDC11, FNDC3A, FNDC7, FOSB, FOSL1, FRAS1, FREM1, FREM2, FRMD4B, FRMD8, FRMPD1, FRRS1L, FRZB, FSCN2, FSD1L, FSD2, FXYD1, FYB1, FZD9, GABBR1, GABRE, GABRR2, GADL1, GAK, GAL3ST3, GAL3ST4, GALNT14, GARIN1A, GARIN1B, GAS2, GATAD2A, GATM, GBP1, GBP2, GBP4, GBP5, GBP6, GBP7, GCA, GCG, GCH1, GCM1, GCNA, GCNT2, GCSAM, GDF9, GEM, GFPT2, GFRAL, GGT7, GIMAP2, GIPC2, GIPC3, GIPR, GJA3, GJB3, GJC2, GLI2, GLI3, GLIS1, GLIS2, GMNC, GMPR, GNAL, GNAZ, GNB4, GNG4, GNG7, GNMT, GNRH1, GNRH2, GOLGA6A, GOLGA8A, GOLGA8B, GOLGA8N, GP1BA, GPATCH2L, GPBAR1, GPC1, GPR153, GPR156, GPR160, GPR183, GPR3, GPR34, GPR61, GPR85, GPRC5A, GPRC5B, GPRC5D, GPRIN3, GPSM1, GPT, GPX3, GRAMD1C, GRAMD2A, GRIA4, GRIK4, GRIK5, GRIN2B, GRIN3A, GRIN3B, GRIP1, GRIP2, GRK3, GRM5, GSDMB, GSDMC, GSTM2, GSTO2, GTPBP1, GUCA1B, GUCY2C, GUCY2F, GULP1, GYS2, HAP1, HAS3, HAUS7, HBEGF, HBG2, HCFC1R1, HCLS1, HCN2, HCN4, HCRTR2, HDAC4, HDAC9, HDX, HEATR4, HEATR5B, HEATR9, HECW2, HELB, HELZ2, HEPHL1, HERC5, HERC6, HGF, HHIPL2, HIP1R, HIPK2, HIPK3, HIVEP2, HIVEP3, HLA-DOB, HLF, HMGA2, HMGCLL1, HMGCR, HMGCS1, HOPX, HP, HPX, HR, HSD17B14, HSD17B7, HSF4, HSPB9, HSPBAP1, HTR2A, HTRA2, HUNK, HYCC2, HYDIN, HYPK, IDI1, IDNK, IDO1, IFI35, IFI44, IFI44L, IFI6, IFIH1, IFIT1, IFIT2, IFIT3, IFIT5, IFITM1, IFNB1, IFNL1, IFT80, IGDCC3, IGF2, IGFN1, IGSF11, IGSF9B, IL11, IL11RA, IL12RB2, IL15RA, IL16, IL17D, IL18BP, IL18R1, IL18RAP, IL1R2, IL1RAP, IL23A, IL36R, IL3RA, IL6, IL7, IL7R, IMPG1, IMPG2, INF2, ING5, INSIG1, INSM2, INSRR, INSYN2B, INTS1, INTS2, IQGAP2, IQSEC1, IQSEC3, IQUB, IRAK2, IRF2BPL, IRF7, IRS2, ISG15, ISG20, ISLR2, ITGA10, ITGA2, ITGA2B, ITGA9, ITGAM, ITGB4, ITGB8, ITPK1, ITPKB, IZUMO1R, IZUMO4, JAG2, JAK2, JARID2, JUP, KANK3, KAT2A, KBTBD8, KCNB1, KCND1, KCNH1, KCNH3, KCNH5, KCNH7, KCNIP2, KCNJ10, KCNJ12, KCNJ14, KCNK3, KCNK9, KCNMB4, KCNN3, KCNQ1, KCNQ3, KCNQ5, KCTD19, KDM4D, KDM4E, KDM6B, KDR, KIAA0319, KIAA1217, KIAA1549, KIAA1549L, KIAA1671, KIAA2012, KIF17, KIF26B, KIF5C, KIF6, KIFC2, KL, KLB, KLC3, KLF17, KLHDC1, KLHL15, KLHL2, KLHL29, KLHL31, KLKB1, KLLN, KLRD1, KPNA7, KPTN, KRTCAP3, KSR1, KYNU, L1CAM, L3MBTL1, LAMA5, LAP3, LASP1NB, LAT2, LATS2, LCAT, LCNL1, LDHAL6B, LDLR, LEAP2, LEFTY2, LEKR1, LENG8, LETM2, LGALS9, LGI4, LGR4, LHX9, LIF, LIFR, LILRA6, LIMD1, LIME1, LINC02798, LIPJ, LLGL1, LMNTD2, LMO2, LMOD3, LNP1, LNPEP, LOC400499, LONRF1, LONRF3, LPAR1, LPAR2, LRFN3, LRGUK, LRMDA, LRP10, LRP1B, LRP2, LRP3, LRP5, LRP8, LRRC15, LRRC32, LRRC39, LRRC3B, LRRC43, LRRC49, LRRC51, LRRC56, LRRC66, LRRC73, LRRC8A, LRRC8C, LRRN2, LRRN3, LRRN4, LRTM2, LSMEM1, LSS, LTB4R, LTB4R2, LTBP3, LTBP4, LTK, LY6G5B, LY6G5C, LY75, LYG1, LYPD5, LYVE1, LZTS3, MAF, MAFB, MAFF, MAFK, MALRD1, MAML3, MAMLD1, MAN1A1, MAN1A2, MAN2C1, MAP2K3, MAP3K21, MAP3K5, MAP7D2, MAPK8IP3, MAPT, MARCKSL1, MARK4, MAS1, MASP2, MAST2, MB, MBD3, MC1R, MCC, MCF2, MCOLN2, MDGA1, MDH1B, MED12L, MED13L, MED15, MED26, MEF2A, MEGF10, MEGF11, MEGF8, MELTF, METRN, MEX3D, MFNG, MFSD12, MFSD2B, MGAM2, MGAT3, MGAT4A, MGRN1, MICALL2, MKNK1, MLIP, MLLT6, MLPH, MME, MMP15, MMP17, MMP21, MMP25, MMP28, MMRN1, MMRN2, MOB3C, MPIG6B, MPP4, MPRIP, MRAP2, MRC1, MROH1, MROH6, MROH8, MROH9, MRPL38, MRPS25, MSANTD1, MSH4, MSI2, MSMO1, MST1, MTARC1, MTCL2, MTHFD2L, MTSS1, MTUS2, MUC20, MUSK, MVD, MX1, MX2, MYD88, MYH3, MYH7B, MYL5, MYLK3, MYO10, MYO15A, MYO15B, MYO16, MYO18B, MYO1F, MYO3B, MYO5C, MYO7A, MYO7B, MYO9B, MYOZ2, MYOZ3, MYPN, MYRF, MYRFL, NAA25, NAALAD2, NAB1, NABP1, NACAD, NACC1, NANOS1, NAPB, NAV2, NCALD, NCEH1, NCKAP1L, NCKAP5, NCOA3, NCOR2, NCR3LG1, NDRG2, NDRG4, NEB, NEBL, NECTIN1, NEIL1, NEUROD2, NFATC1, NFATC2, NFE2L3, NFKB1, NFKBIA, NFKBIE, NFKBIZ, NGFR, NHLH1, NHSL2, NHSL3, NIBAN3, NINJ1, NINL, NIPA1, NIPAL1, NIPSNAP3B, NKD1, NKX3-1, NLGN1, NLGN2, NLGN3, NLRC4, NLRC5, NLRP14, NLRP3, NNAT, NOA1, NOCT, NOD2, NOTCH3, NPAS3, NPIPB15, NPIPB6, NPTX1, NPTXR, NR2E3, NR3C2, NR4A1, NR4A2, NR4A3, NRBP2, NRG2, NRP2, NSG2, NSUN7, NT5DC3, NTN1, NTNG1, NTNG2, NTRK3, NUDT6, NUP210, NUP210L, NXF1, NXPE1, OAF, OAS1, OAS2, OAS3, OASL, OBSCN, OGFRL1, OGT, OIT3, OLFM3, OLFML2A, OPALIN, OR2AG1, OR52N4, OSBPL10, OSR2, OTOGL, OTULINL, OVCH1, P2RX6, P2RX7, P2RY1, P2RY11, PABIR3, PABPC1L, PABPN1, PACS2, PAGR1, PAK3, PALS2, PAN2, PANK3, PANX1, PANX2, PAPLN, PAQR5, PAQR6, PAQR9, PARP10, PARP12, PARP14, PARP15, PARP9, PATL2, PCBP3, PCDHA4, PCDHB15, PCDHB8, PCED1A, PCGF5, PCNX2, PCNX3, PDE3A, PDE4A, PDE4B, PDE6C, PDE9A, PDGFA, PDGFB, PDXK, PDZD2, PECAM1, PERP, PFKFB4, PGBD4, PGBD5, PGGHG, PHACTR1, PHACTR4, PHKG1, PHYHIP, PIDD1, PIEZO2, PIGL, PIK3AP1, PIK3R3, PIP5K1B, PIP5K1C, PIP5KL1, PIPOX, PITPNC1, PITPNM2, PIWIL2, PIWIL4, PJVK, PKD1L1, PKD1L3, PKHD1L1, PKIB, PKLR, PKN1, PLA1A, PLA2G12B, PLA2G4A, PLA2G4C, PLA2G6, PLAAT4, PLAC8L1, PLAUR, PLB1, PLCH1, PLCH2, PLCL1, PLEC, PLEKHA4, PLEKHA6, PLEKHA7, PLEKHD1, PLEKHG4, PLEKHG5, PLEKHH1, PLEKHH2, PLEKHM2, PLEKHS1, PLK3, PLSCR1, PLSCR2, PLSCR4, PLVAP, PLXDC1, PLXNA2, PLXNA4, PLXNB1, PM20D2, PMAIP1, PMFBP1, PML, PNN, PNPLA3, PNPLA7, PNPT1, PODXL, PODXL2, POLG2, POLN, POM121, POU2F2, POU6F1, PPARG, PPEF2, PPL, PPM1F, PPM1K, PPM1L, PPP1R12C, PPP1R42, PPP4R4, PPTC7, PRDM6, PRDM8, PREX1, PRKAR2B, PRKCE, PRLHR, PRLR, PROM2, PRRG1, PRRG4, PRRT1, PRRT2, PRSS35, PSD, PSD2, PSEN2, PSORS1C1, PSTPIP1, PTCH2, PTGER3, PTGER4, PTGR2, PTGS2, PTK6, PTPRA, PTPRB, PTPRC, PTPRE, PTPRM, PTPRO, PTPRR, PTPRZ1, PWWP2B, PXN, QRFP, QRICH2, RAB11FIP3, RAB11FIP4, RAB24, RAB27B, RAB38, RAB8B, RABGEF1, RADIL, RAG1, RAI1, RANBP17, RANBP3L, RAP1GAP2, RAPGEFL1, RAPSN, RARA, RASA3, RASEF, RASGRP3, RASL10A, RASL10B, RASL11A, RASL11B, RASSF5, RASSF8, RBBP6, RBM25, RBM33, RBM43, RBM47, RBMS1, RCAN2, RCOR1, RCSD1, RDH12, REC114, REC8, REEP3, RELB, RELN, REM2, REXO1, RFX8, RGL2, RGMA, RGPD2, RGS16, RGS22, RGS7BP, RHBDF2, RHBDL1, RHOH, RHOQ, RIC3, RIGI, RILP, RIMS1, RIN3, RIPOR3, RNASE4, RND1, RND2, RNF144A, RNF149, RNF152, RNF157, RNF207, RNF213, RNF39, RNFT2, RNPC3, RNPEPL1, RPL12, RPL18A, RPLP1, RPS12, RPS16, RPS6KA5, RPS6KA6, RPS6KC1, RPS6KL1, RPSA, RRAD, RRP12, RSAD2, RSPH4A, RSPO2, RSPO3, RSRP1, RTN1, RTP4, RUBCN, RUNX1, RUNX3, RXFP1, RYR1, RYR3, S1PR1, S1PR3, SACK1B, SACK1H, SAMD3, SAMD4A, SAMHD1, SAPCD2, SARM1, SAXO4, SBF1, SC5D, SCARF1, SCARF2, SCART1, SCN11A, SCN2A, SCN3A, SCN4A, SCN5A, SCNN1A, SCNN1D, SCRIB, SCUBE2, SCX, SDC3, SDC4, SEC14L2, SEC16A, SEC31B, SECTM1, SELENOI, SELENOP, SELPLG, SEMA3A, SEMA3D, SEMA3F, SEMA4A, SEMA4D, SEMA5B, SEMA6D, SEPTIN4, SERPINB9, SERPINC1, SERPINE3, SFPQ, SGIP1, SGK2, SH2B3, SH2D3A, SH2D5, SH2D6, SH3BP1, SH3GLB2, SH3PXD2B, SH3RF3, SHANK1, SHANK2, SHANK3, SHC2, SHF, SHFL, SHISA2, SHISAL1, SIDT1, SIM1, SIPA1L2, SIPA1L3, SIRAL2, SKI, SLC10A1, SLC11A1, SLC12A1, SLC12A7, SLC15A3, SLC16A10, SLC16A12, SLC16A6, SLC16A8, SLC16A9, SLC17A8, SLC17A9, SLC18A3, SLC18B1, SLC19A1, SLC19A2, SLC1A2, SLC1A3, SLC22A1, SLC22A2, SLC22A3, SLC24A2, SLC24A5, SLC25A18, SLC25A22, SLC25A27, SLC25A28, SLC25A34, SLC25A35, SLC25A37, SLC26A1, SLC26A4, SLC26A5, SLC26A7, SLC29A2, SLC29A4, SLC2A13, SLC2A4RG, SLC2A9, SLC30A1, SLC30A8, SLC31A2, SLC35G1, SLC37A1, SLC37A2, SLC39A5, SLC41A2, SLC43A1, SLC43A2, SLC44A2, SLC45A3, SLC48A1, SLC49A3, SLC4A10, SLC51A, SLC5A2, SLC6A12, SLC6A13, SLC6A16, SLC6A17, SLC6A4, SLC6A6, SLC71A1, SLC71A2, SLC7A14, SLC7A2, SLC7A5, SLC7A7, SLC7A8, SLC8A2, SLC8A3, SLC9A2, SLC9A4, SLC9A5, SLC9A8, SLC9C1, SLC9C2, SLCO1C1, SLCO2B1, SLCO4A1, SLCO5A1, SLFN11, SMCO2, SMOC1, SMPD3, SMTNL1, SMURF1, SNAI3, SNAP91, SNCAIP, SNORC, SNRNP70, SNX22, SNX31, SOCS1, SORL1, SOWAHA, SOWAHB, SOWAHC, SOX15, SOX5, SOX6, SOX8, SOX9, SP110, SPACDR, SPAG7, SPATA13, SPATA16, SPATA31G1, SPDYE21, SPG7, SPHK1, SPHKAP, SPIDR, SPIRE2, SPMAP2L, SPMIP1, SPOCK2, SPOCK3, SPON1, SPRED1, SPRED3, SPRN, SPRY2, SPRY4, SPTBN2, SPTBN4, SPTBN5, SRGAP3, SRMS, SRRM3, SRSF5, SSTR2, SSUH2, ST8SIA2, STAB1, STAP2, STAR, STARD4, STARD8, STAT2, STC1, STEAP3, STING1, STK33, STK36, STK38L, STMN3, STOML1, STPG2, STRA6, STX1B, STXBP5L, SUN3, SVIL, SYCE1L, SYNE3, SYNGAP1, SYNJ2, SYNM, SYT12, SYT14, SYT17, SYTL1, TAF1C, TAFA2, TAGAP, TAP1, TAP2, TAS2R4, TAS2R5, TAT, TBC1D16, TBC1D2B, TBC1D32, TBC1D8, TBKBP1, TBR1, TBX19, TBX3, TBXAS1, TC2N, TCF7L1, TDRD12, TDRD6, TDRD7, TDRP, TECTA, TEKT2, TEKTIP1, TEX22, TEX29, TF, TFAP2E, TG, THAP2, THBD, THBS4, THEM5, THEMIS, THEMIS2, THOC6, THSD1, THTPA, TIAM2, TICAM1, TIGD3, TIGIT, TIMM8A, TINAG, TJP2, TLCD2, TLL1, TLL2, TMC4, TMCC2, TMEM100, TMEM106A, TMEM119, TMEM140, TMEM170B, TMEM178A, TMEM182, TMEM184A, TMEM191C, TMEM229B, TMEM232, TMEM236, TMEM245, TMEM253, TMEM40, TMEM41B, TMEM44, TMEM50B, TMEM74, TMEM81, TMPRSS5, TMTC1, TMTC2, TNFAIP2, TNFAIP3, TNFAIP8, TNFRSF10A, TNFRSF10B, TNFRSF10D, TNFRSF11A, TNFRSF14, TNFRSF1B, TNFRSF9, TNFSF10, TNFSF12, TNFSF13B, TNIK, TNK1, TNK2, TNXB, TOGARAM2, TOR4A, TOX, TP63, TPRG1, TRABD2A, TRAF1, TRANK1, TREH, TREX2, TRHDE, TRIM14, TRIM25, TRIM26, TRIM36, TRIM44, TRIM56, TRIM66, TRIM69, TRIM72, TRIML2, TRIO, TRMT9B, TRNP1, TRPC1, TRPC3, TRPM3, TRPV1, TRPV4, TSKU, TSLP, TSPAN18, TSPYL6, TTC39A, TTLL3, TTYH3, TULP4, TWSG1, TXK, TXLNB, TYMP, TYSND1, UBA7, UBAP2, UBE2L6, UBOX5, UBQLNL, UBXN11, UCN2, UGT3A1, UHMK1, ULK1, UNC13A, UNC13D, UNC5C, UNC79, UNC80, UNC93B1, UPB1, UPK1B, UPK3B, USP18, USP44, USP45, USP49, USP6, UTS2B, VAMP1, VANGL2, VCAM1, VMAC, VOPP1, VPS36, VPS9D1, VSIG10L, VSIR, VTN, VWC2L, VWCE, VWF, WBP1, WDFY4, WDR37, WDR86, WDR91, WDR97, WFIKKN2, WHRN, WIZ, WNT16, WNT2B, WSB1, XAF1, XIAP, XIRP1, ZBP1, ZBTB21, ZBTB43, ZBTB46, ZC3H12A, ZC3H12C, ZC3H12D, ZC3HAV1, ZCCHC24, ZDHHC11, ZDHHC23, ZDHHC8, ZFC3H1, ZFHX3, ZFP36L2, ZFP41, ZFPM1, ZFPM2, ZFTA, ZFYVE27, ZNF107, ZNF124, ZNF219, ZNF224, ZNF267, ZNF333, ZNF358, ZNF385A, ZNF423, ZNF432, ZNF469, ZNF587B, ZNF597, ZNF675, ZNF682, ZNF697, ZNF707, ZNF77, ZNF814, ZNF83, ZNF841, ZNF843, ZNF878, ZNFX1, ZNRF2, ZNRF3, ZPLD1, ZRSR2, ZSWIM6, ZZEF1
